Paper: PMC6329192
Source: Rummagene, which extracts columns of genes from supplementary tables. Genes are given as human symbols even where the study used another organism, and not in the table's order.

Column: 12865_2018_285_MOESM1_ESM.xlsx-Table_S1-Gene_symbol
Caption: of tumor immunosuppression [20]. We compared expression levels of 70 tumor-infiltrating Treg gene signatures [2**1**]  Table S1. Comparison of regulatory T cell marker genes expression levels between the lower-TMB and the higher-TMB subtypes of cancers. Table S2. Comparison of immune checkpoint genes expression levels between the lower-TMB and the higher-TMB subtypes of cancers. Table S3. Comparison of immune cell infiltrate genes expression levels between the lower-TMB and the higher-TMB subtypes of cancers. Table S4. Comparison of tumor-infiltrating lymphocytes genes expression levels between the lower-TMB and the higher-TMB subtypes of cancers. Table S5. Comparison of cancer-testis antigen genes expression levels between the lower-TMB and the higher-TMB subtypes of cancers. Table S6. Comparison of HLA genes expression levels between the lower-TMB and the higher-TMB subtypes of cancers. Table S7. Comparison of cytokine and cytokine receptor genes expression levels between the lower-TMB and the higher-TMB subtypes of cancers. Table S8. Comparison of pro-inflammation genes expression levels between the lower-TMB and the higher-TMB subtypes of cancers. (XLSX 130 kb)
Genes (70): ANKRD10, CADM1, ZNF282, CD177, NFAT5, ICOS, HS3ST3B1, IKZF2, TFRC, CHST7, GRSF1, CTLA4, ERI1, ENTPD1, NETO2, ADAT2, AHCYL1, IL21R, CSF1, NAB1, NFE2L3, LY75, GCNT1, TNFRSF4, ZBTB38, ACP5, TIGIT, LTA, CHST2, BATF, SSTR3, CCR8, RNF145, IL1R2, CTSC, JAK1, SSH1, IL1R1, ETV7, BCL2L1, SOCS2, RRAGB, MAGEH1, LAPTM4B, PTPRJ, ACSL4, CHRNA6, HSDL2, TNFRSF18, SLC35F2, TRAF3, TMEM184C, THADA, FKBP1A, CSF2RB, KSR1, TMPRSS6, LEPROT, VDR, CD274, LAX1, TMT1A, LIMA1, ADPRH, LAYN, HTATIP2, NPTN, CASP1, IL12RB2, NDFIP2

Column: 12865_2018_285_MOESM1_ESM.xlsx-Table_S2-Gene_symbol
Genes (47): IDO1, CD200R1, HAVCR2, BTNL2, CD244, TNFSF4, LAIR1, CD48, CD70, VSIR, CD80, BTLA, TNFSF18, TNFRSF14, TNFRSF8, LGALS9, CTLA4, CD27, VTCN1, CD40, KIR3DL1, CD200, PDCD1LG2, CD86, CD274, CD276, CD44, LAG3, TNFRSF18, TNFSF14, ICOSLG, CD40LG, IDO2, TIGIT, CD160, TNFSF15, ADORA2A, CD28, TNFRSF4, ICOS, TNFRSF25, HHLA2, TNFRSF9, NRP1, TNFSF9, TMIGD2, PDCD1

Column: 12865_2018_285_MOESM1_ESM.xlsx-Table_S3-Gene_symbol
Genes (16): IL3RA, PTPRC, CXCR5, CSF2, CD247, TPSB2, CD8A, FOXP3, B3GAT1, MS4A1, PDPN, CD68, ENG, CSF3, CD1A, IL17A

Column: 12865_2018_285_MOESM1_ESM.xlsx-Table_S4-Gene_symbol
Genes (117): DOCK11, IL7R, CD8A, CD52, TBX21, PTPRCAP, CD53, CLEC2D, GPSM3, CD3E, CFHR1, PTPRC, IFFO1, GLYR1, MPEG1, PAX5, P2RY8, XCL1, CD2, SIRPG, SELPLG, CD86, SH2D1A, IL10RA, TARP, ARHGAP9, LCP2, NCF4, THEMIS2, ACAP1, TNFRSF4, DOCK2, GIMAP5, ICOS, DOK2, PRKCQ, KLRK1, CD38, CORO1A, TRAT1, LPXN, MFNG, MS4A6A, TRAF3IP3, GIMAP6, MAL, PLAC8, SLAMF1, PLEK, STAT4, CD48, LAX1, CSF2RB, CCR7, CD28, IL2RG, LCK, F5, SIT1, CD40, PIK3CD, FCRL3, GPR18, FCRL5, CYBB, MS4A1, LILRB1, CD79A, IL16, SLAMF6, SPNS1, TIGIT, INPP5D, LAT, ARHGAP30, CD27, IL2RB, NCKAP1L, CD247, LY9, CFH, RIPOR2, SASH3, PAG1, GPR171, SELL, FYB1, ARHGAP25, GZMK, GIMAP4, PRKCB, IRF4, CCL5, CST7, ITK, CD3G, EVI2B, STK10, HCST, PVRIG, VAMP5, TCL1A, NLRC3, ITGA4, IKZF1, ITM2C, CCR2, CD6, KLRD1, KLHL6, ARHGAP15, XCL2, CD3D, GIMAP7, HCLS1, TBC1D10C, PARVG

Column: 12865_2018_285_MOESM1_ESM.xlsx-Table_S5-Gene_symbol
Genes (214): CT47A9, SSX1, IL13RA2, CT47A10, POTEE, ACTL8, MAGEA3, GPATCH2, ODF1, CEP290, DNAJB8, SPA17, PAGE1, DDX43, SLCO6A1, OTOA, TTK, MIA2, CIMAP1A, CABYR, XAGE1B, MAGEA2, LY6K, TSGA10, CTAGE1, TFDP3, PRSS50, CSAG1, LIPI, PIWIL2, NOL4, TEX15, SPAG4, MAGEB3, TAF7L, TPTE, DMRT1, SPANXN1, KNL1, ROPN1, CT47A11, CNOT9, AKAP3, SSX5, HORMAD1, PRSS54, MAGEA6, GAGE12F, SYCE1, PLAC1, GAGE2A, SPAG8, CT55, TMPRSS12, SPEF2, TEX101, TSPY1, MAEL, FANCA, CT45A2, MAGEA1, BLTP2, POTEA, ARX, SPAG9, SPANXN4, NR6A1, FATE1, SSX7, CTAG1B, CT45A5, PAGE5, XAGE2, DCAF12, MAGEA11, BRDT, AKAP4, CCDC33, GAGE4, FBXO39, ATAD2, RGS22, SPANXC, CSAG2, PRM2, POTEG, SPAG17, SPANXN5, MAGEA4, POTEH, MAGEA9B, SEMG1, SPANXN2, MAGEB4, GPAT2, TULP2, CT47A2, POTEB, SPAG1, CRISP2, CT47B1, POTEC, RNF17, IGSF11, CTAG2, MAGEC2, MAGEB1, FTHL17, KIF2C, FMR1NB, TMEFF2, TMEM108, PRM1, SYCP1, DDX53, CEP55, NUF2, MAGEB2, XAGE5, MAGEA8, SPANXA2, CTNNA2, SPATA19, PAGE2, PRAME, MAGEC1, CCDC62, HORMAD2, TEX14, TDRD6, CT45A6, CT47A6, IHO1, SPAG6, TENT5D, CAGE1, CCDC83, MAGEA10, CTCFL, IMP3, SSX3, ANKRD45, SPANXN3, CPXCR1, HSPB9, GAGE12D, RBM46, PAGE4, SPACA3, ODF2, NLRP4, LUZP4, KDM5B, SSX4, CT47A1, BAGE, TEKT5, MAGEA12, PTPN20, SPANXB1, CT45A3, SPMAP2, EPPIN, REC114, ELOVL4, PASD1, GAGE12J, MAGEC3, LEMD1, XAGE3, KIF20B, SPO11, DKKL1, LYPD6B, POTED, PAGE3, ADAM29, TSSK6, ADAM2, TPPP2, OIP5, CT45A1, CCNA1, CCDC110, MORC1, SSX2, NXF2B, LDHC, TSPY3, CALR3, CBLL2, ODF4, SAGE1, PRSS55, GAGE8, NXF2, DPPA2, CT83, CT47A7, PBK, GAGE13, MAGEB6, PAGE2B, TDRD1, GAGE1, ACRBP, FAM133A, TMEFF1, PIWIL1, ZNF165, TSPY2, COX6B2, HEMGN, ARMC3

Column: 12865_2018_285_MOESM1_ESM.xlsx-Table_S6-Gene_symbol
Genes (20): HLA-DMB, HLA-A, HLA-DQA2, HLA-F, HFE, HLA-C, HLA-B, HLA-DMA, HLA-DPB1, HLA-E, HLA-DOA, HLA-G, HLA-DRB5, HLA-DRB1, HLA-DQB2, HLA-DQA1, HLA-DPA1, HLA-DRA, HLA-DQB1, HLA-DOB

Column: 12865_2018_285_MOESM1_ESM.xlsx-Table_S7-Gene_symbol
Genes (259): IFNAR2, IL19, CCL17, TNFSF9, CCL18, IFNE, HACL2, IL11RA, IL17REL, IFNGR1, BMP7, CCL22, CCL23, IL1R2, CCL24, IL33, CXCR5, BMP4, CCL21, EPOR, CCR6, CCL26, IL23R, IL23A, CXCL6, CCL7, TNFSF18, IFNA4, CXCL12, TNFAIP1, IL4R, IL33R, IL4, IL17F, IL18RAP, IL36A, IL9R, TIPE3, TGFB2, IFNA17, CCL2, IFNAR1, IL17B, CX3CR1, CXCL5, CCR7, TGFBI, TNFRSF11A, CXCR3, IL17RD, TIPE1, CCL15, CSF1R, IL36R, CCL14, IL36B, IL4I1, IL3, CXCR6, IL15RA, ILF3, BMP8B, ILKAP, CCR2, XCL1, IL22RA1, IL11, IFNG, TNFRSF21, CXCL1, IL7R, IL17RB, TGFB1, IFNGR2, TNFRSF10D, CCL11, CSF2, IL1RAPL1, IL17A, TNFAIP8, IFNA13, IL17C, TNF, IL1RN, TNFRSF18, TNFSF8, IL17RC, IL24, IL6R, IL16, ILF2, XCL2, CCL3L1, TGFB3, IL18, IL12A, NOCT, IFNA1, TNFRSF10A, IL1R1, IL13RA2, CCL20, ILDR1, CXCL14, TNFRSF8, BMPR2, TNFRSF6B, CSF1, CXCL2, TNFRSF1A, IFNB1, CCL27, IFNA21, TGFA, TNFSF13B, IL2RA, IL36RN, IL25, TNFAIP6, IFNA6, IL27RA, ILDR2, CSF3, BMP1, IL2RG, TNFRSF14, CCR10, TIPE2, CCR1, TNFRSF9, IL31RA, ILK, BMPR1A, IL2RB, TNFSF4, CXCL16, TGFBR2, CCL1, IL21R, TGFBRAP1, EPO, TNFRSF12A, IL21, CCRL2, CXCL8, CXCR1, IL17RE, TGFB1I1, CCR4, TNFSF12-TNFSF13, IFNA7, IL10, TNFRSF11B, CCL3L3, IL22, CSF2RB, BMPR1B, CCL8, CSF2RA, CXCR2, IL22RA2, IFNA16, IFNA10, TNFSF13, IL17RA, IL10RA, CCL4L2, IL34, BMPER, CCL13, TNFRSF13C, IL9, CCL28, IL6, TNFRSF17, IL6ST, CXCL17, IL1A, IL13, TNFAIP2, BMP2K, TNFSF10, TGFBR1, CCR5, IL37, BMP6, IL26, BMP2, IL20, BMP15, IFNA2, IL20RB, CXCL9, IFNA8, TNFAIP3, IFNK, BMP10, TNFRSF19, TNFSF15, CCL3, IL7, TGFBR3, CXCL13, IL38, CXCL10, CCL16, TNFSF12, CXCL11, CCL5, IL1RAP, IFNLR1, IL12RB2, TNFRSF10C, BMP5, IL36G, TNFRSF13B, IL32, IFNL2, CX3CL1, IL15, TNFSF11, CCL4, CCR8, BMP8A, IL18R1, TNFRSF10B, TNFRSF25, BMP3, TNFRSF4, IL17D, IL20RA, TNFSF14, IL5, IFNL1, IFNL3, IL1B, CCR3, TNFRSF1B, IL2, IL5RA, CCL19, CSF3R, TPO, IFNW1, IL12RB1, IL10RB, IFNA5, CCR9, IFNA14, CCL25, IL1RAPL2, IL13RA1, IL3RA, IL12B, IL27, IL31, CXCR4, CXCL3, IL18BP

Column: 12865_2018_285_MOESM1_ESM.xlsx-Table_S8-Gene_symbol
Genes (15): IFNG, STAT1, CXCL9, IRF1, CCL5, PRF1, GNLY, IL12A, GZMB, CD8B, CXCL10, CD19, IL12B, TBX21, CXCL13
